Paper: PMC7384142
Source: Rummagene, which extracts columns of genes from supplementary tables. Genes are given as human symbols even where the study used another organism, and not in the table's order.

Column: IMCB-98-127-s002.docx-0-mRNA
Caption: Total RNA was extracted using TRIzol reagent (Takara, Kusatsu, Japan; #9**1**)  Click here for additional data file
Genes (5): CCL2 GAPDH IL6 ING4 SIRT1
